Paper: PMC11219406
Source: Rummagene, which extracts columns of genes from supplementary tables. Genes are given as human symbols even where the study used another organism, and not in the table's order.

Column: 10875_2024_Article_1759.nxml-Table_1-Gene; 10875_2024_Article_1759.nxml-Table_2-Gene
Genes (63): ACP5, ADA, ADA2, AICDA, BACH2, CARD9, CASP8, CD3E, CD3G, CD40LG, CD70, CD79A, CHD7, CHUK, CTLA4, CYBA, CYBB, DCLRE1C, DNMT3B, DOCK8, ELANE, FAS, FCHO1, GIMAP5, HAX1, HCK, IL12RB1, IL2RG, IL6ST, IL7R, JAK1, JAK3, LRBA, MAGT1, MALT1, NCF1, NCF2, NFATC2, PGM3, PIK3CD, PIK3CG, PIK3R1, PNP, PRF1, PRKCD, PRKDC, RAB27A, RAG1, RAG2, RFXANK, RNF31, SAMD9L, SBDS, SLC7A7, SPINK5, STAT1, TBK1, TNFRSF13B, TRAF3IP2, UNC13D, WAS, ZAP70, ZNF341

Column: 10875_2024_1759_MOESM1_ESM.pdf-0-CARD9
Genes (18): AICDA, CD3E, CD70, CD79A, CYBA, DNMT3B, JAK3, MALT1, NFATC2, PGM3, PIK3R1, RAG1, RAG2, RFXANK, SAMD9L, TNFRSF13B, ZAP70, ZNF341

Column: 10875_2024_1759_MOESM1_ESM.pdf-1-Unnamed_1
Genes (19): ADA, CD40LG, CHUK, CTLA4, CYBA, CYBB, ELANE, IL2RG, JAK1, JAK3, LRBA, MAGT1, NCF2, PRKCD, RAG1, RAG2, RFXANK, TRAF3IP2, UNC13D

Column: 10875_2024_1759_MOESM1_ESM.pdf-2-HCK
Genes (23): ACP5, ADA2, CD3G, CD40LG, CD79A, CHUK, CTLA4, CYBA, DCLRE1C, DOCK8, FAS, GIMAP5, HAX1, IL12RB1, MAGT1, MALT1, NCF2, PGM3, PIK3CG, PRF1, RAG2, SLC7A7, UNC13D

Column: 10875_2024_1759_MOESM1_ESM.pdf-3-ELANE
Genes (22): ACP5, ADA2, BACH2, CHD7, CYBA, DOCK8, FAS, FCHO1, IL12RB1, IL6ST, IL7R, LRBA, NCF1, PIK3CD, PNP, PRF1, PRKDC, RAB27A, RAG2, RNF31, STAT1, TBK1

Column: 10875_2024_1759_MOESM1_ESM.pdf-4-SPINK5
Genes (8): ADA, CASP8, CYBA, DOCK8, IL2RG, PRF1, RAG1, WAS

Column: 10875_2024_1759_MOESM1_ESM.pdf-10-Gene
Genes (6): CD70, CHUK, DOCK8, GIMAP5, RAG1, RAG2
